Source: Rummagene, which extracts columns of genes from supplementary tables. Genes are given as human symbols even where the study used another organism, and not in the table's order.

Genes (10): EEF2KMT GRK2 KLRC1 OSR1 PBX4 RHCG SHARPIN SPAG11A SYTL5 TSPY4
Column: 13015_2017_Article_101.nxml--Human_gene
Caption: (in term of the overall length of CDS) of fifteen gene families listed in [**1**]  Detailed description of the ten gene families of the mammalian datasetENSG00000118894ENSG00000143867ENSG00000179526ENSG00000173020ENSG00000147041ENSG00000233803ENSG00000134545ENSG00000178287ENSG00000140519ENSG000001057174011

Paper: PMC5374649
